Gene lists read by software from the paper's tables and supplementary files (Rummagene). Names were converted to human gene symbols, whatever the organism studied; row order is not kept.

Genes (324): AAR2, ABCE1, ACP1, ADAT2, ADAT3, AFG2A, ALG1, ALG13, ALG2, ANAPC11, ANAPC5, APOBEC3G, AQP9, ARRB1, AURKB, BCAS2, BET1, BMS1, BRF1, BTAF1, CACNB4, CCL1, CCT3, CCT4, CCT5, CCT8, CD248, CDC123, CDC16, CDC20, CDC23, CDC27, CDC34, CDC42, CDC45, CDC5L, CDC7, CDIPT, CDK7, CDS1, CETN3, CHCHD4, CHEK2, CIAO1, CIAO3, CIAPIN1, CLEC14A, CLP1, COG2, CWC22, CYTH1, DAD1, DBF4, DCLRE1A, DCP2, DDX19B, DDX47, DDX52, DENND2B, DHX15, DHX16, DHX38, DHX8, DIS3, DKC1, DNA2, DNAJC19, DNTTIP2, DPM1, DR1, DSN1, DTYMK, EBNA1BP2, EEF1A1, EFNB1, EIF1, EMG1, ESCO1, EXOC3, EXOC4, EXOC6, EXOC7, EXOC8, EXOSC1, EXOSC4, EXOSC5, EXOSC7, EXOSC8, EXOSC9, FAS, FBXW7, FCF1, FDFT1, FHL1, FMN1, FRS2, FUT2, GDI1, GINS3, GLE1, GNPNAT1, GPAA1, GPN2, GPN3, GTF2H3, GTPBP4, GUK1, HAS1, HEATR1, HSCB, HSD11B2, HSF1, HSPD1, IDI1, INO80, KCNH2, KDELR1, KRR1, LSG1, LSM2, LSM4, LSM5, LTO1, MAK16, MAS1, MAU2, MBD5, MCM10, MCM2, MCM3, MCM5, MCM7, MDN1, MED10, MED11, MED21, MED6, MED7, MIS12, MLST8, MNAT1, MSMO1, NAB2, NAT2, NCAPG, NCKAP1L, NDC80, NEDD4L, NFS1, NGDN, NHP2, NIP7, NLRP2, NMD3, NMT1, NOB1, NOP2, NOP53, NOP56, NOP58, NOP9, NSA2, NSMCE3, NUBP1, NUF2, NUTF2, NXF1, NXT1, ORC4, ORC6, OSGEP, PABPC1, PADI1, PAM16, PCM1, PES1, PEX5, PGA3, PGK1, PIGK, PIGN, PIGQ, PIGZ, PLRG1, PMPCA, PNO1, POLR1C, POLR1F, POLR2C, POLR2E, POLR2G, POLR2H, POLR2J, POLR2L, POLR3D, POLR3K, POP4, POP5, POP7, PPP1R7, PREB, PRPF19, PRPF3, PRPF31, PSMC2, PSMC5, PSMD14, PSMD3, PTGS1, PWP1, PWP2, PYCR1, RAB1A, RAD21, RASL10B, RBM28, RCL1, RFC3, RFT1, RIMS2, RPF1, RPH3AL, RPL18A, RPL28, RPL3, RPL30, RPLP0, RPLP1, RPN1, RPN2, RPS13, RPS2, RPS20, RPS3, RPTOR, RRN3, RRP1, RRS1, RUVBL1, RUVBL2, SBDS, SEC24B, SEC61A1, SEC63, SEPTIN7, SF3A1, SF3B3, SH2D3A, SKP1, SLU7, SMC1A, SNAP25, SNRPD2, SNU13, SOX9, SPC24, SPC25, SPP2, SPTLC2, SRP14, SRP68, SSPN, STK3, STX5, SUMO1, SUPT5H, SURF6, TAF12, TAF13, TAF5, TAF6, TAF7, TAF8, TBL3, TGFBI, TIMM17A, TIMM44, TIMM50, TMEM171, TOMM22, TOMM40, TPI1, TPT1, TRAF3IP2, TRAPPC1, TRAPPC10, TRAPPC5, TRMT112, TRMT5, TRMT61A, TRNT1, TSEN2, TSR1, TTC4, TTI1, TXNL4A, UBA1, UBA2, UBE2I, UBE2K, UGP2, USB1, USE1, USO1, USP6, UTP11, UTP15, UTP23, UTP25, UTP3, UTP4, UTP6, VCP, VTI1B, WBP1, WDR12, WDR36, WDR46, WDR82, XPO1, YIF1A, YJU2, YKT6, YRDC
Column: supp_115.181099_TableS3.xlsx-Table_S3-Unnamed_1
Caption: Supporting Information

Genes (1003): AAMP, AAR2, ABCE1, ABCF2, ACAA2, ACAT1, ACAT2, ACSF2, ACSM1, ACSM3, ACSM5, ACSS2, ACSS3, ACTA2, ACTB, ACTBL2, ACTC1, ACTG1, ACTL6A, ACTL6B, ACTL8, ACTR1A, ACTR1B, ACTR3, ACTR3B, ACTRT1, ACTRT2, ACTRT3, ADAT2, ADAT3, AFG2B, AHCY, AHCYL1, AHCYL2, AIMP1, AK3, AKT1, AKT2, AKT3, ALAS2, ALG13, ALG2, AMIGO3, ANAPC11, ANAPC5, ARGLU1, ARHGEF40, ARHGEF6, ARHGEF7, ARHGEF9, ARPC1A, ARPC1B, ARPC4, ARPC5, ATAD3B, ATAD3C, ATRIP, AURKB, AURKC, BCAS2, BCCIP, BET1, BHMT, BHMT2, BLOC1S5, BMS1, BPGM, BRF2, BYSL, CAB39, CAB39L, CABP1, CABP4, CABP5, CABP7, CALM1, CALM2, CALM3, CALML3, CALML4, CALML5, CALN1, CARS1, CCER1, CCNH, CCT3, CCT4, CCT5, CCT8L2, CDC123, CDC14A, CDC16, CDC20, CDC20B, CDC23, CDC27, CDC45, CDC7, CDIPT, CDK1, CDK11A, CDK13, CDK2, CDK20, CDK4, CDK5, CDK6, CDK7, CDK9, CDKL1, CDKL3, CDS1, CDS2, CENPA, CENPC, CENPH, CENPQ, CENPU, CETN1, CETN3, CFL1, CH25H, CHCHD4, CHTOP, CIAO2A, CIAO3, CIAPIN1, CKAP5, CLP1, CLXN, CMIP, CMPK1, COASY, COG2, COP1, COPG1, COPS2, COPS6, COPZ1, CPOX, CPSF2, CPSF4, CPSF4L, CPSF6, CPSF7, CSNK1A1, CSNK1A1L, CSNK1D, CSNK1E, CSNK1G1, CSNK1G2, CSNK1G3, CSTF2T, CWC22, CYB5R1, CYB5R4, CYP26B1, CYP51A1, CYTH4, DAD1, DBF4, DBF4B, DCLRE1A, DCLRE1B, DCLRE1C, DCP2, DDOST, DDX17, DDX18, DDX19A, DDX19B, DDX21, DDX23, DDX28, DDX39A, DDX41, DDX43, DDX47, DDX50, DDX52, DDX53, DDX54, DDX55, DDX59, DDX60, DHDDS, DHFR, DHFR2, DHX16, DHX30, DHX32, DHX33, DHX36, DHX37, DHX38, DHX40, DHX57, DHX8, DIMT1, DIS3, DIS3L, DKC1, DLG3, DNA2, DNAJB1, DNAJB4, DNAJB5, DNAJB6, DNAJC10, DNAJC15, DNAJC19, DNAJC5, DNAJC5B, DNTTIP2, DPM1, DQX1, DR1, DRC3, DRC8, DSN1, DSTN, DTYMK, DUSP23, DUT, EBNA1BP2, EEF1A1, EEF1B2, EEF1D, EFTUD2, EID3, EIF1AY, EIF1B, EIF2B2, EIF2B4, EIF3C, EIF3F, EIF3H, EIF3I, EIF4A3, EIF4E, EIF4E2, EIF4E3, EIF5A, EIF5A2, ELAC2, ELP2, EMG1, EPC1, EPC2, EPS15L1, ERC1, ERCC3, ERO1A, ERO1B, ERP27, ESCO1, EXOC3, EXOC3L2, EXOC4, EXOC6, EXOC7, EXOC8, EXOSC1, EXOSC4, EXOSC5, EXOSC7, EXOSC8, FARSA, FARSB, FASN, FAXDC2, FBL, FBXO16, FBXW7, FCF1, FDFT1, FDPS, FDX1, FDX2, FDXR, FECH, FGD2, FGD4, FLAD1, FNTA, FOXA1, FOXA3, FOXD4, FOXD4L6, FOXI1, FOXJ1, FOXM1, FOXN2, FOXN3, FOXN4, FOXO3, FOXP1, FOXP2, FOXP3, FOXP4, FOXR1, FOXR2, FOXS1, FRYL, FTSJ3, FXN, GCAT, GDI1, GDI2, GFER, GFPT2, GGN, GINS1, GINS2, GINS3, GLE1, GLUL, GMPPA, GMPPB, GNB1L, GNL1, GNL2, GNL3, GNL3L, GNPNAT1, GOLGA4, GPAA1, GPKOW, GPN1, GPN2, GPN3, GRPEL1, GRPEL2, GSPT2, GTF2A1, GTF2A1L, GTF2A2, GTF2B, GTF2E2, GTF2H3, GTF3C2, GTF3C3, GTF3C4, GTPBP4, GUK1, H2BC1, H2BC11, H2BC12, H2BC14, H2BC15, H2BC17, H2BC18, H2BC21, H2BC26, H2BC5, H2BC9, H2BW1, H3-3B, H3-4, H3-5, H3C1, H3C10, H3C11, H3C14, H3C2, H3C3, H3C6, HACD1, HACD2, HACD4, HARS2, HBS1L, HEATR1, HJURP, HLCS, HMBS, HMG20A, HMG20B, HMGB1, HMGB2, HMGB3, HMGCS2, HNRNPA1, HNRNPA2B1, HNRNPC, HNRNPCL1, HNRNPDL, HPCAL4, HRC, HSCB, HSD17B7, HSF1, HSF2, HSFY1, HSPA9, HSPD1, IDI1, IDI2, IFT27, INO80, INTS11, IPO5, IQGAP3, ITSN2, IWS1, KARS1, KAT5, KAT7, KATNB1, KCNIP1, KCNIP2, KCNIP4, KDELR1, KDELR2, KDELR3, KDSR, KHDRBS2, KPNA1, KPNA2, KPNA4, KPNA5, KPNA6, KRR1, LARS1, LGMN, LIAS, LIG1, LIME1, LRRC20, LRRC40, LRRC49, LRRC57, LRRCC1, LSM2, LSM4, LSM5, LSM6, LSS, LTO1, LUC7L, LUC7L2, LUC7L3, MAK16, MAP3K6, MAPK1IP1L, MAU2, MCAT, MCF2L2, MCM10, MCM2, MCM3, MCM5, MCM7, MCM9, MED10, MED11, MED21, MED6, MED7, MIS12, MKNK2, MLST8, MNAT1, MOB1B, MOB2, MOB3B, MOB3C, MPI, MPPE1, MRPL12, MRPL39, MRPL4, MSI2, MSTO1, MTREX, MVK, MYO19, MYO6, NAPA, NAT10, NAT2, NCALD, NCAPG, NCS1, NDC80, NDOR1, NDUFAB1, NFATC2IP, NGDN, NHP2, NIFK, NIP7, NMD3, NMT1, NOB1, NOC2L, NOL10, NOL12, NOL9, NOP2, NOP53, NOP56, NOP58, NOP9, NSA2, NSDHL, NSMCE1, NSMCE3, NSMCE4A, NSUN3, NUBP1, NUBP2, NUBPL, NUF2, NUP54, NUP58, NUP62, NUP62CL, NUTF2, NVL, NXF1, NXF2, NXF3, NXT1, ORC4, ORC6, OSGEP, P4HB, PAAF1, PABPC3, PABPC5, PAFAH1B1, PAM16, PANK1, PANK2, PANK3, PANK4, PAPOLA, PAPOLG, PCNA, PDCD2L, PDIA5, PDS5A, PDS5B, PES1, PFN4, PGAM2, PGK1, PGK2, PGM3, PHF5A, PHIP, PHKG2, PIGA, PIGB, PIGF, PIGH, PIGK, PIGM, PIGN, PIGO, PIGP, PIGQ, PIGT, PIGV, PIGX, PIGZ, PINX1, PIP4K2A, PIP4K2B, PIP5K1A, PIP5K1B, PIP5KL1, PKLR, PKM, PLEKHG2, PLEKHG3, PLEKHG7, PLEKHN1, PLK1, PLK5, PLRG1, PMPCA, PMPCB, PNN, PNO1, POC1A, POC1B, POGZ, POLD2, POLDIP3, POLE2, POLR1C, POLR1D, POLR1F, POLR2A, POLR2C, POLR2E, POLR2F, POLR2G, POLR2H, POLR2J, POLR2L, POLR3D, POLR3E, POLR3GL, POLR3K, POM121, POM121C, POP4, POP5, POP7, PPA2, PPCS, PPP1CA, PPP1CC, PPP1R7, PRB1, PRH1, PRH2, PRIM1, PRKCA, PRKCB, PRKCE, PRKCZ, PRPF19, PRPF3, PRPF31, PRPF38A, PRPF38B, PRPF39, PRPF4, PRPF40A, PRPF40B, PRPF6, PSD2, PSD3, PSD4, PSMA1, PSMA2, PSMA5, PSMB1, PSMB10, PSMB2, PSMB3, PSMB4, PSMB7, PSMB8, PSMB9, PSMC2, PSMC3, PSMC5, PSMD12, PSMD13, PSMD3, PSMD7, PSMD8, PTTG1, PUF60, PWP1, PWP2, PYCR1, PYCR2, PYCR3, QKI, RAB15, RAB1A, RAB1B, RAB20, RAB23, RAB26, RAB27B, RAB28, RAB30, RAB33A, RAB33B, RAB37, RAB3A, RAB3IL1, RAB40A, RAB40AL, RAB40B, RAB40C, RAB8B, RABGGTA, RABGGTB, RAD21, RALGPS2, RALY, RALYL, RAN, RANBP3L, RANBP6, RARS1, RARS2, RASEF, RASGRF1, RBBP6, RBM19, RBM28, RBM34, RBMS1, RBMS2, RBMX, RBMY1F, RBX1, RCBTB1, RCBTB2, RCC1, RCL1, RCVRN, REC8, REPS1, RFC5, RFK, RFT1, RHOA, RHOC, RHOD, RHOF, RHOJ, RHOQ, RICTOR, RND1, RND2, RND3, RNF113A, RNF7, RNGTT, RNMT, RPA2, RPA4, RPF1, RPGR, RPL15, RPL17, RPL18, RPL23A, RPL27A, RPL3, RPL30, RPL7, RPL7L1, RPLP0, RPN1, RPN2, RPP21, RPP30, RPS13, RPS2, RPS20, RPS27A, RPS3, RPTOR, RRM2, RRM2B, RRN3, RRP1, RRP7A, RRS1, RSRC1, RTCA, RUFY1, RUFY2, RUNDC3A, RUVBL1, RUVBL2, SAFB2, SAMD15, SAR1A, SART3, SBDS, SCD, SCD5, SCFD2, SCLY, SEC11A, SEC11C, SEC14L3, SEC16B, SEC24D, SEC31A, SEC31B, SEC61A1, SEC61A2, SEC61G, SEC63, SENP1, SENP2, SENP5, SENP6, SEPTIN1, SEPTIN10, SEPTIN11, SEPTIN12, SEPTIN3, SEPTIN6, SEPTIN7, SETX, SF3A1, SF3B2, SF3B3, SF3B4, SFSWAP, SFT2D3, SKP1, SLC17A2, SLC17A3, SLC17A4, SLC17A8, SLC25A31, SLC25A36, SLC25A4, SLC25A5, SLC25A6, SLC35D1, SLC35D2, SLC35D4, SLIRP, SLU7, SMARCA2, SMARCAL1, SMARCB1, SMARCC2, SMARCD1, SMC1B, SMURF2, SNAP23, SNAP29, SNRNP40, SNRNP70, SNRPC, SNRPD2, SNRPE, SNRPF, SNU13, SNW1, SOS2, SP100, SPATA13, SPC24, SPC25, SPCS3, SPTLC2, SPTLC3, SQLE, SRP14, SRP68, SRPRA, SRPRB, SSRP1, STAG2, STAG3, STK38, STK38L, STRAP, STRN, STT3A, STX18, STX5, STX6, STXBP1, STXBP3, SUMO1, SUMO2, SUMO3, SUMO4, SUPT5H, SURF6, TAF12, TAF13, TAF5L, TAF6L, TAF7L, TAF8, TBP, TCHHL1, TEX10, TFB1M, TFIP11, TFR2, THG1L, TIGAR, TIGD3, TIGD4, TIGD5, TIGD6, TIGD7, TIMM17A, TIMM17B, TIMM44, TIMM50, TLK2, TNNC1, TNNC2, TOMM22, TOMM40L, TOPBP1, TPI1, TPK1, TRAPPC1, TRAPPC10, TRAPPC5, TRMT112, TRMT5, TRMT6, TRMT61A, TRMT61B, TRNT1, TRPT1, TSEN15, TSEN2, TSR1, TTC1, TTC27, TTC4, TTI1, TTK, TUBA1A, TUBA1B, TUBA1C, TUBA3D, TUBA3E, TUBA4A, TUBAL3, TUBB, TUBB1, TUBB2A, TUBB2B, TUBB3, TUBB4A, TUBB4B, TUBB6, TUBD1, TUBE1, TUBG1, TUBG2, TUBGCP3, TUBGCP4, TXNDC5, TXNL4A, TXNL4B, UBA2, UBA6, UBA7, UBE2I, UBE2K, UBE2R2, UGGT2, UGP2, UQCRC2, UROD, USB1, USE1, USO1, USP39, USP48, UTP11, UTP14A, UTP14C, UTP15, UTP23, UTP25, UTP3, UTP4, UTP6, VAV1, VCP, VTI1B, WARS1, WASF3, WASL, WDR18, WDR3, WDR33, WDR36, WDR37, WDR46, WDR49, WDR5, WDR55, WDR5B, WDR74, WDR82, WDR83, WDR86, WSB2, WWP1, WWP2, XPO1, XRN2, YARS1, YIF1A, YIF1B, YIPF7, YJU2, YJU2B, YKT6, YRDC, ZC3H14, ZC3H3, ZCRB1, ZMAT2
Column: supp_115.181099_TableS3.xlsx-Table_S3-Unnamed_3
Caption: Supporting Information

Genes (152): AAR2, ABCE1, ACP1, ADAT3, ANAPC11, APOBEC3G, ATR, AURKB, BET1, BTAF1, CD248, CDC20, CDC23, CDC37, CDC42, CDC45, CDC6, CDC7, CIAPIN1, CKS1B, CLP1, CNOT1, CNOT2, CSE1L, CYTH1, DBF4, DCP2, DDX47, DIS3, DMAP1, DNA2, DSN1, EIF3B, ESCO1, EXOSC8, FBXW7, FRS2, GAB1, GINS3, GINS4, GNPNAT1, GPN2, GTF2H1, HSD11B2, IDI1, IMP4, LSM2, LYRM4, MAS1, MAU2, MCM10, MCM2, MCM3, MCM4, MCM5, MCM6, MCM7, MED14, MED6, MIS12, MNAT1, NBL1, NDC80, NSL1, NSMCE3, NUF2, NUP85, NUTF2, ORC2, ORC3, ORC4, ORC5, ORC6, OSGEP, PABPC1, PCF11, PGK1, PIGZ, POLR2C, POLR2E, POLR2G, POLR3K, POP7, PPP1R7, PREB, PRPF31, PSMD14, PWP1, PWP2, PYCR1, RAB1A, RAD21, RFC2, RFC4, RFC5, RPF1, RPL30, RPN1, RPS20, RTP1, RUVBL2, SCFD1, SEC24B, SEC61A1, SKP1, SMC1A, SMC3, SMC4, SMC5, SMC6, SNU13, SOX9, SPC24, SPC25, SRF, SRP54, SSPN, SSU72, SUMO1, SUPT16H, SUPT5H, TAF1, TAF10, TAF2, TAF4, TAF5, TAF7, TAF8, TAF9, TBL3, TOMM22, TOMM40, TPI1, TRAF3IP2, TRAPPC1, TRAPPC10, TRAPPC4, TRMT5, TTI1, TUBGCP2, TXNL4A, UBE2I, UGP2, USE1, USP6, UTP6, VCP, VTI1B, WDR12, WDR36, WDR43, XPO1
Column: supp_115.181099_TableS2.xlsx-Table_S2-Unnamed_1
Caption: Supporting Information

Genes (679): AAR2, ABCB6, ABCB7, ABCE1, ACACA, ACACB, ACTA1, ACTA2, ACTB, ACTBL2, ACTC1, ACTG1, ACTG2, ACTL10, ACTL7A, ACTL8, ACTL9, ACTR3, ACTR3B, ACTR3C, ACTRT1, ACTRT2, ACTRT3, ADAT3, AFG2B, AIMP1, AK1, AK5, AKT1, AKT2, AKT3, ALS2, ANAPC11, ANAPC4, ARCN1, ARFGEF1, ARFGEF2, ARFGEF3, ARHGEF25, ARHGEF4, ARHGEF40, ARHGEF6, ARHGEF7, ARHGEF9, ARPC4, ARPC4-TTLL3, ATM, ATR, AURKA, AURKB, AURKC, BET1, BET1L, BOP1, BRWD1, BRWD3, BTAF1, CABP1, CABP2, CABP4, CABP5, CABP7, CALM1, CALM2, CALM3, CALML3, CALML4, CALML5, CALML6, CALN1, CCDC122, CCER1, CDC14A, CDC14B, CDC20, CDC20B, CDC23, CDC37, CDC42, CDC45, CDC6, CDC7, CDCA8, CDK1, CDK10, CDK11A, CDK13, CDK2, CDK3, CDK4, CDK5, CDK6, CDK9, CDKL1, CDKL3, CENPA, CENPC, CENPQ, CENPU, CEP290, CFL1, CFL2, CHAMP1, CIAO2A, CIAO2B, CIAPIN1, CKAP4, CKS1B, CKS2, CLASP1, CLASP2, CLP1, CMPK1, CNOT1, CNOT2, COP1, COPS2, COPS4, CPSF2, CSE1L, CSTF2, CSTF2T, CYTH1, CYTH2, CYTH3, CYTH4, DAZAP1, DBF4, DBF4B, DCP2, DDX28, DDX39A, DDX39B, DDX47, DDX51, DIS3, DIS3L, DIS3L2, DMAP1, DNA2, DNAAF1, DRC3, DRC8, DROSHA, DSN1, DSTN, DUSP23, EFCAB12, EFCAB9, EFTUD2, EID3, EIF2B2, EIF2B3, EIF3A, EIF3B, EIF5A, EIF5A2, EIF5AL1, ELP2, ERCC3, ERO1A, ERO1B, ESCO1, ESCO2, ETF1, EXOSC2, EXOSC8, FARSA, FARSB, FBXO16, FBXO8, FBXW7, FDPS, FGD1, FGD2, FGD3, FGD4, FIP1L1, FLAD1, GBF1, GCH1, GFPT1, GFPT2, GINS1, GINS2, GINS3, GINS4, GNPNAT1, GPN2, GSPT1, GSPT2, GTF2E1, GTF2E2, GTF2H1, GTF2H2, GTF2H2C, GTF3C5, H3-3B, H3-4, H3-5, H3C1, H3C10, H3C11, H3C14, H3C2, H3C3, H3C6, HBS1L, HJURP, HLCS, HMG20A, HMG20B, HMGB1, HMGB2, HMGB3, HNRNPA0, HNRNPA1, HNRNPA2B1, HNRNPAB, HNRNPC, HNRNPCL1, HNRNPDL, HRC, IBTK, IDI1, IDI2, IFT27, IMP4, IPO13, IPO5, IQSEC1, IQSEC2, IQSEC3, IWS1, KALRN, KATNB1, KHDRBS1, KHDRBS2, KHDRBS3, KIAA1755, LARS1, LIG1, LIME1, LRRC47, LRRC49, LRRC9, LRRCC1, LSM2, LYRM4, MAGEA1, MAGEA10, MAGEA11, MAGEA12, MAGEA2, MAGEA3, MAGEA4, MAGEA6, MAGEA8, MAGEA9, MAGEA9B, MAGEB1, MAGEB10, MAGEB16, MAGEB17, MAGEB18, MAGEB2, MAGEB3, MAGEB4, MAGEB5, MAGEB6, MAGEC1, MAGEC2, MAGEC3, MAGED1, MAGED2, MAGED4, MAGED4B, MAGEE1, MAGEE2, MAGEF1, MAGEH1, MAU2, MCCC1, MCF2, MCF2L, MCF2L2, MCM10, MCM2, MCM3, MCM4, MCM5, MCM6, MCM7, MCM8, MCM9, MCMDC2, MDN1, MED14, MED6, MIS12, MNAT1, MON2, MPPE1, MSI1, MSI2, MTOR, MYO19, MYO5A, MYO5B, MYO5C, MYO6, NAPA, NAPB, NAT10, NDC80, NDN, NDUFAB1, NFATC2IP, NIPBL, NOC3L, NOC4L, NSL1, NSMCE1, NSMCE3, NSMCE4A, NUF2, NUP85, NUTF2, ORC2, ORC3, ORC4, ORC5, ORC6, OSGEP, OSGEPL1, PAAF1, PABPC1, PABPC1L, PABPC3, PABPC4, PABPC4L, PABPC5, PAFAH1B1, PALD1, PBRM1, PC, PCCA, PCF11, PCNA, PELP1, PFN1, PFN4, PGK1, PGK2, PHIP, PIGB, PIGS, PIGU, PIGX, PIGZ, PIP4K2A, PIP4K2B, PIP4K2C, PIP5K1A, PIP5K1B, PIP5K1C, PIP5KL1, PKLR, PKM, PKN1, PKN2, PKN3, PLEKHG1, PLEKHG2, PLEKHG3, PLEKHG4, PLEKHG7, PLEKHN1, PMF1, PMPCB, POC1A, POC1B, POLA2, POLD2, POLR2A, POLR2C, POLR2E, POLR2G, POLR3E, POLR3K, POP7, POTEE, POTEF, POTEJ, PPP1CA, PPP1CB, PPP1CC, PPP1R7, PRB1, PRB2, PRB4, PREX1, PRH1, PRH2, PRIM1, PRIM2, PRKCA, PRKCB, PRKCD, PRKCE, PRKCG, PRKCH, PRKCI, PRKCQ, PRKCZ, PRKDC, PRPF31, PRPF4, PRPF6, PSD, PSD2, PSD3, PSD4, PSMA1, PSMA3, PSMA5, PSMA6, PSMA7, PSMA8, PSMB11, PSMB2, PSMB3, PSMB4, PSMB5, PSMB6, PSMB8, PSMB9, PSMD11, PSMD12, PSMD14, PSMD2, PSMD8, PUF60, PWP1, PWP2, PYCR1, PYCR2, PYCR3, QKI, RAB15, RAB18, RAB19, RAB1A, RAB1B, RAB23, RAB28, RAB30, RAB33A, RAB33B, RABGGTA, RAD21, RAD21L1, RALY, RALYL, RAN, RANBP1, RANBP2, RANBP3, RANBP3L, RANBP6, RANGAP1, RBM8A, RBMS1, RBMS2, RBMS3, RBMX, RBMY1F, RCBTB1, RCBTB2, RCC1, REC8, RFC2, RFC3, RFC4, RGPD1, RGPD3, RGPD5, RGPD6, RGPD8, RHOBTB3, RHOD, RHOF, RHOJ, RHOQ, RHOU, RHOV, RPA1, RPA2, RPA4, RPF1, RPGR, RPL30, RPL36A, RPL36AL, RPL7, RPL7L1, RPP21, RPS20, RRM2, RRM2B, RSL1D1, RUVBL2, SAFB, SAFB2, SASS6, SCFD1, SEC14L1, SEC14L2, SEC14L3, SEC14L4, SEC14L5, SEC24A, SEC24B, SEC24C, SEC24D, SEC61A1, SEC61A2, SEPTIN1, SEPTIN10, SEPTIN11, SEPTIN12, SEPTIN14, SEPTIN4, SEPTIN5, SEPTIN6, SEPTIN7, SEPTIN8, SESTD1, SF1, SF3B1, SFT2D3, SKP1, SLIRP, SLTM, SMARCAL1, SMARCC1, SMARCC2, SMC1A, SMC1B, SMC3, SMC4, SMC5, SMC6, SMG1, SNRNP40, SNRNP70, SNRPC, SNU13, SP100, SPATA13, SPC24, SPC25, SRF, SRP54, SRPRA, SRPRB, SSRP1, SSU72, STAG1, STAG2, STAG3, STK36, SUGT1, SUMO1, SUMO2, SUMO3, SUMO4, SUPT16H, SUPT5H, SYNCRIP, TAF1, TAF10, TAF1L, TAF2, TAF4, TAF4B, TAF5, TAF5L, TAF7, TAF7L, TAF8, TAF9, TAF9B, TANGO6, TBL3, TCHHL1, TELO2, TEP1, TEX10, TFIP11, TIAM1, TIAM2, TLK1, TLK2, TMEM250, TNNC1, TNNC2, TNPO3, TOMM22, TOMM40, TOMM40L, TPI1, TRAPPC1, TRAPPC10, TRAPPC4, TRIO, TRMT5, TRO, TTI1, TTK, TTPA, TUBA1A, TUBA1B, TUBA1C, TUBA3D, TUBA3E, TUBA4A, TUBA8, TUBAL3, TUBB, TUBB1, TUBB2A, TUBB2B, TUBB3, TUBB4A, TUBB4B, TUBB6, TUBD1, TUBE1, TUBG1, TUBG2, TUBGCP2, TUBGCP3, TUBGCP4, TXNL4A, TXNL4B, UAP1, UAP1L1, UBE2I, UGGT1, UGGT2, UGP2, UQCRC1, USE1, UTP6, VAV1, VAV2, VAV3, VCP, VTI1A, VTI1B, WDR12, WDR33, WDR36, WDR37, WDR38, WDR43, WDR49, WDR5, WDR5B, WDR83, WDR86, WDSUB1, XPO1, YIPF5, YIPF7, ZCRB1, ZMAT2, ZRANB3
Column: supp_115.181099_TableS2.xlsx-Table_S2-Unnamed_3
Caption: Supporting Information

Genes (25): CABP1, CABP4, CABP7, CALM1, CALM2, CALML3, CALML4, CALML5, CALN1, CDK1, CDK11A, CDK4, CDK6, IDI2, PIP4K2A, PIP4K2B, PIP5K1B, PIP5KL1, SUMO2, SUMO3, SUMO4, TNNC1, TNNC2, TXNL4A, TXNL4B
Column: supp_115.181099_TableS5.xlsx-Table_S5-Unnamed_3
Caption: Supporting Information

Genes (65): ARPC4, CAB39, CAB39L, CALM1, CALM2, CALM3, CDIPT, CDK1, CDK2, CDS2, CMPK1, COASY, DHDDS, DHFR, DUT, FECH, FLAD1, FXN, GDI2, GNPNAT1, GUK1, HACD2, HMBS, IDI1, IPO5, LIG1, LSM4, MVK, NSDHL, PGK1, PGK2, PGM3, PIGZ, PINX1, PIP5K1A, PIP5K1B, POLD2, POLR2G, PPCS, PPP1CA, PPP1CC, PRPF38B, PSMA1, PSMB3, PSMC2, PSMC5, PSMD12, RBX1, RFK, RPL30, SEC61A1, SEC61G, SNU13, SQLE, SSRP1, SUMO1, THG1L, TPI1, TPK1, TRAPPC1, TTI1, TXNL4A, UBE2I, UGP2, YARS1
Column: supp_115.181099_TableS4.xlsx-Table_S4-Unnamed_3
Caption: Supporting Information

Genes (42): CDIPT, CDS2, COASY, DHDDS, DHFR, DUT, FECH, FXN, GDI2, GUK1, HACD2, HMBS, IPO5, LSM4, MVK, NSDHL, PGM3, PIGZ, PINX1, POLD2, POLR2G, PPCS, PRPF38B, PSMA1, PSMB3, PSMC2, PSMC5, RBX1, RFK, RPL30, SEC61A1, SEC61G, SNU13, SQLE, SSRP1, THG1L, TPI1, TPK1, TRAPPC1, TTI1, UBE2I, YARS1
Column: 1263.nxml--Human_standard_name
Caption: yeast genes, including a complementation pair of nonorthologous proteins (yeast Rft1 and human Sec61A1) (**Table 1**)  Human cDNAs that complement essential yeast deletion mutantsSEC61A1DHDDSCDS2CALM1; CALM2; CALM3CDK1; CDK2DUTPGK1c; PGK2FLAD1cUBE2IFXNPSMD12cLIG1cHMBSTPI1SEC61GPIP5K1A; PIP5K1BcRFKPOLR2GGUK1SUMO1cNHP2L1PGM3PSMB3LSM4PPP1CA; PPP1CCGDI2GNPNAT1cNSDHLRPL30PSMC5THG1LPRPF38BSQLEYARSCOASYPINX1PPCSPTPLBPOLD2ARPC4cCMPK1cTTI1UGP2cPSMC2CAB39; CAB39LSSRP1TRAPPC1MVKIPO5PSMA1RBX1TPK1PIGZFECHDHFRIDI1cTXNL4AcCDIPT

Paper: PMC4649650
